Gene lists read by software from the paper's tables and supplementary files (Rummagene). Names were converted to human gene symbols, whatever the organism studied; row order is not kept.

Genes (14): ADAMTS13, ANKRD26, CYCS, GATA1, GP1BA, GP1BB, GP9, ITGA2B, ITGB3, MASTL, MPL, MYH9, RUNX1, WAS
Column: diagnostics-15-02210.nxml-Table_1-Gene

Genes (10): ADAMTS13, ANKRD26, GATA1, GP1BA, GP1BB, ITGA2B, ITGB3, MASTL, MYH9, WAS
Column: diagnostics-15-02210.nxml-Table_3-Gene_s

Paper: PMC12428363
